Paper: PMC12106706
Gene lists read by software from the paper's tables and supplementary files (Rummagene). Names were converted to human gene symbols, whatever the organism studied; row order is not kept.

Column: 41598_2025_Article_2154.nxml-Table_4-Functions
Genes (10): F10 F7 F12 F8 F5 F3 F9 F11 ATP5PF F2
